Paper: PMC12137847
Gene lists read by software from the paper's tables and supplementary files (Rummagene). Names were converted to human gene symbols, whatever the organism studied; row order is not kept.

Column: 12672_2025_Article_2817.nxml-Table_2-Exposures
Genes (6): CCL11 IL10 CCL2 CCL13 TNFSF10 SLAMF1
